Paper: PMC10911260
Gene lists read by software from the paper's tables and supplementary files (Rummagene). Names were converted to human gene symbols, whatever the organism studied; row order is not kept.

Column: main.nxml-Table_1-Gene_mutated
Genes (16): CEBPE, CSF3R, CYBA, CYBB, EIF2AK3, ELANE, FERMT3, ITGB2, NCF1, NCF2, NCF4, SEC61A1, SLC35C1, SRP54, SRP68, WAS
